Paper: PMC9274457
Gene lists read by software from the paper's tables and supplementary files (Rummagene). Names were converted to human gene symbols, whatever the organism studied; row order is not kept.

Column: DataSheet1.xlsx-ST2-Unnamed_1
Caption: Click here for additional data file
Genes (21): WT1, GATA2, FLT3, ETV6, CEBPA, KIT, TET2, RUNX1, IKZF1, SH2B3, PTPN11, NRAS, RB1, IDH2, TP53, PRPF8, STAG2, NF1, SF3B1, ASXL1, DNMT3A

Column: DataSheet1.xlsx-ST3-Unnamed_2
Caption: Click here for additional data file
Genes (12): PTPRJ, XRCC1, ABCB1, NAT2, XRCC3, CBR3, NRAS, KLC1, AURKA, TP53, WT1, FGFR4
